Paper: PMC5033653 (part 7 of 20)
Gene lists read by software from the paper's tables and supplementary files (Rummagene). Names were converted to human gene symbols, whatever the organism studied; row order is not kept.

Column: NIHMS753666-supplement-2.xlsx-p1333-GENE_SYMBOLS
Genes (1020): TBC1D3G, MUC5B, FCN1, KRTAP4-11, UBE2C, THAP11, OR2J2, RIMBP3, GPR142, FAAP100, OR2T35, TNK2, MYH3, AKAP17A, ATG16L2, PSMF1, FAT3, RRN3, SLC22A25, SLC12A2, SOX1, CLEC18A, ZFHX4, SLC17A1, CIC, SLC9B1, TTLL6, C1QTNF8, SUFU, SPDYE1, SEC24C, HDAC7, PYCR3, MSH3, FAM186B, SURF6, PPFIA1, RFT1, IGFALS, PRX, KDM4C, TELO2, FAM186A, NR6A1, ACOT4, RNASEL, PCNX3, ECM2, ZNF708, MFF, TUBGCP6, NOL6, MN1, BAZ2B, EYS, FAM47A, MUC4, PLPP2, TMTC1, TEKT1, ZBP1, RSPH14, RAD51B, FCAMR, B4GALNT2, IL17RB, PRG4, SCUBE1, FLG, LYSMD2, GOLGA8F, GSPT1, WFDC5, PDE4DIP, MUC1, TMED3, CENPB, GEMIN4, TMPRSS11A, NBPF10, KIF22, DCST2, AHNAK2, ZFYVE26, CIART, SNRNP25, MELK, NPLOC4, FKBP5, WDR81, PTCHD3, ZNF343, UNC5B, MCC, SULT2B1, ZNF12, SLC2A11, SLC7A2, CIMIP1, MUC8, GUCA1A, ADCY9, POM121, MUCL3, FOXR1, PAPLN, PLA2G4E, DDX60L, MORC1, MUC19, KRT76, FBXW12, IER5L, PLCD4, SAC3D1, ZNF281, SLAIN1, POLR2E, ACR, PRB4, RRP8, PLIN4, PRDM9, HLA-DRB1, CDHR5, ADGRL2, YEATS2, SEMA4B, IVL, NIPA2, SPDL1, C22orf31, ADGRD2, CDK20, CDK11B, BCHE, ELOA2, ALDH6A1, DNAH14, TDRD15, MERTK, WDR27, MNX1, ZFP92, CLDN3, FAXDC2, PIEZO1, USP31, FSCB, DSPP, ELL, LMBRD1, AKR1C4, NLRP2, RSPH6A, MICU2, ZNF71, C1orf167, KRTAP4-16, TMEM88, TSPAN10, CNTN5, CYP3A5, SCAMP4, KRTAP10-4, DBNDD1, FGD5, PLEKHG6, KRTAP5-4, PLEC, LATS1, ANKRD6, TMEM175, ODAD2, C9orf85, MINDY2, MTFR1, KRT10, PADI4, SACK1H, IGLL5, NPNT, HLA-DRB5, SAFB, OR2AG2, DPYSL4, CACNA2D1, IZUMO4, ADGRV1, FAAP20, CIMIP4, GABRD, VCAN, VCX3B, RPF1, RIN1, PLEKHJ1, LRRC45, HSP90AB1, TTLL8, RASEF, VPS18, PLXNA4, GAGE12J, RNF19B, GOLGA6L1, BAIAP2L1, ICA1, RRP36, TMEM121B, TTC16, XIRP1, RRP7A, TACC2, AQP7, CXorf66, TNRC18, C4A, LRRC37A3, SLC39A6, FAM241B, WDR43, XRCC1, KIF21A, TTC28, SETD1B, SRRM1, HMCN1, NFE2L1, UBR4, ANKRD1, NBEAL2, FASN, EPPK1, LYAR, PPP6R2, COL6A5, GOLGA8N, ANKRD36C, MLH3, DRC3, KRTAP2-2, NOM1, PTPRQ, USF3, ESX1, GOLGA6L10, RBM24, TCHH, MYT1, NRXN1, DNAH10, BABAM2, HP1BP3, ATXN2, MPRIP, NAPRT, ZNF98, PRB3, PXDNL, NUTM2B, EHBP1L1, SLC35D4, OR1L6, SLC45A3, SMPD3, MFSD6L, IQSEC3, NDUFB10, RGPD4, SPEF2, SUPV3L1, GNAS, NARF, ANPEP, PCDHA4, TMPRSS11F, KIF5C, CD109, MYO1A, KMT2E, GOLGA8R, SGTB, COL7A1, KCNA1, INF2, SRPK3, SCAF4, KCNN3, TDRD10, FOXD4L6, OR4S1, SLC13A3, FAM3A, FBXL17, PACC1, PI4K2A, UNC5D, ZNF141, FHAD1, VCX2, ZNF90, TRAK2, POLR3GL, TRIOBP, MICAL3, ZNF703, EXOC6, CPB1, EVX1, MUC2, CEACAM21, ERBB2, THSD7A, SON, ATXN1, OR2T3, ZNF384, COBLL1, APOB, NEFH, METTL27, LNP1, ZSCAN5C, ARMC9, ABLIM1, MMP26, PRR18, LETMD1, WFDC1, CR1, WFS1, USP28, UNC80, GPR35, ADPGK, CTTNBP2NL, ALYREF, PRAMEF2, GOLGA8H, SLC7A4, PDX1, ATRX, PCDHB1, DEGS2, METTL22, WNT9B, WDR89, NBAS, DOCK3, CACNA1H, ARID1B, ISX, CDK13, BICRA, ATP13A1, ZDHHC14, ZDHHC11, KCNG4, NKTR, TMC4, AVEN, EDA, SLC11A1, SPTBN4, UNC79, BRAT1, PIK3C2B, CRYGB, ZNF571, ADAM32, TAF1A, ZNF469, CPA1, NACA, MYO16, GPR52, TXNDC2, GUCY1A2, DST, RMI1, KRTAP4-8, CPSF2, CEP290, RNF122, CHTF8, NPFFR2, OPLAH, ASMTL, VNN2, ZNF664, SYVN1, H1-5, HLA-DQB1, NOXA1, GMPR, ATR, SLC45A4, DNAH17, KISS1R, ZNF382, DSG3, CRNN, TTLL2, PPM1M, DNAJC10, TTC21B, NPIPA8, PKDREJ, STAB1, SLC4A11, MUC22, ADAMTS7, NCOA1, USP19, TBC1D3B, KRT20, ZPR1, MUC12, PRICKLE2, DNMBP, ATP2C2, FOXD4L3, WDR1, P2RX4, FOXK2, CD163L1, MDC1, SERINC4, KIR2DL1, TTC5, WDR97, LRRCC1, LYST, TBP, CHD6, SPRED1, OR2T8, DHX36, CCDC40, ADH6, CFI, ABCB8, SDK1, ZNF672, FLT4, CYP4F3, CSMD3, NOLC1, KRIT1, MUC16, KRTAP4-9, NKX2-3, AQP12A, OR2T34, FER1L6, MYO9B, ATP2B2, ARK2N, IGLL1, MMADHC, CAPN14, AXIN1, DGKQ, EHHADH, ARFGEF3, TCAF2, TRIM64B, NFE2L3, KCNC3, RECQL4, CD101, ZNF787, PSD4, CNTNAP3B, ANKS6, PTPRF, CSF2RA, DGCR2, DNAH2, DPCD, TRIM48, CCNJ, SV2B, AGAP4, OR4F17, EPB41L2, MC5R, GPAT2, FADS6, CAPZA1, MTMR9, TRAP1, B3GNT7, FRMD1, ADAM8, HSPG2, ASIC2, DNAH6, AHDC1, SEMA6A, KIAA0319L, ZNF418, ADGRL3, ADAM29, KIAA2013, TRAK1, PRPF40B, CAPN9, APBB1, OR2T29, AKNA, ARSF, ZIC5, NLRP6, TTC22, AKAP3, HLA-DQA1, PPP1R3A, MADCAM1, CYSRT1, DPP10, KLHL8, RTTN, ZNF729, RBKS, MAGEC1, CHIA, SOX8, TNPO2, KIAA1755, SHISAL2B, ADAM9, FOXD4L5, COL5A3, MRPL35, GFAP, SPNS1, GAGE2A, NALF2, GPRIN3, DRD4, MYO15A, USP40, ZNF791, SP8, ALG11, NOP9, ICOSLG, MGST2, TDRD3, KIDINS220, UGT2B15, CARD11, CSPP1, ZNF525, SPPL2C, SLC49A3, PLBD1, CHRNB4, NRAP, SP3, CEP85L, CIMAP2, GDF7, TENT5A, SH3PXD2A, PVRIG, LAMA5, ZNF77, IRX4, ARRDC1, DNAJB9, JAG1, SCN7A, CHPF2, TTN, KRTAP1-1, LRRC40, CHST15, ZSCAN5A, KAT8, TAOK2, AGAP3, FNDC4, GRIK5, TOP6BL, TIGD4, ADAMTS2, SOX13, SAMTOR, ABCA10, HLA-A, PCSK5, CFAP418, NACC2, AR, CADPS, SPANXC, C10orf53, NUP214, PGM2L1, ANKLE1, SLC26A6, ERFE, NEK3, TSGA10, ACOD1, FANK1, GPSM1, RBFOX2, TCP1, ESRRA, TRIM4, AGAP5, THOP1, MUC17, DCAF6, TOP3B, NUDT7, SLFN14, NISCH, KRTAP9-1, GARNL3, NPIPB6, MYO1C, DCHS2, TAL1, SLX4, ADGRB1, MAPKBP1, DENND2C, SPEN, DAAM2, POTEE, ZNF438, ZNF333, POGK, ACOT11, KRI1, SKAP2, GOLGA8T, PLXND1, JDP2, ZNF679, ADAMTSL3, CCN1, EP400, UTY, NFS1, CD209, CMYA5, ALPP, C5orf34, PPP1R12B, TRAPPC9, ATN1, NBPF14, DMBX1, IDE, SHC2, GPBP1, DOK7, DIS3L2, RNASET2, SOX21, AIF1L, RPL14, SPATA31A3, TUBGCP5, PRR33, TMPRSS15, MAML2, TCF7, MYH1, KRTAP10-1, PKMYT1, ARHGAP42, MAMLD1, ATP4A, TPSAB1, SPRN, NUP205, ZNF814, PRAMEF4, ERN2, SLC13A5, VPS52, AHNAK, BRD4, OTOP3, RAD9A, LIFR, CSHL1, TECPR1, PRB2, LIAT1, NUTM2D, CHTF18, CEP192, CPXM1, QRICH2, KRTAP4-4, NBPF1, BBX, SNRPB, RBM19, NUP188, KRT26, VSX1, PPM1J, DNAI7, XRRA1, ANGPTL6, ELFN1, TK2, CCER2, PLBD2, SURF1, POSTN, EGFL7, SPIDR, GARIN6, PRXL2A, TAF4, FSIP2, PCSK7, PKD1, UNKL, RBSN, NLRP1, TPSG1, SMPD1, FAM174B, MASP1, NBPF20, TAS2R13, KRT18, FPGS, ZNF83, PIK3R3, GCNA, ATXN3, PRB1, ZNF133, FBN3, MAGEE2, BTNL8, TBXA2R, MAP3K15, IFRD2, ZNF257, SPP1, SYK, ABCC2, PTTG1, NKX1-1, CUX1, UBQLN1, PDCD11, TSPY8, ASPN, DCLK2, AMPD1, SARM1, TAF1L, ARSD, TSACC, NEK10, PRDM11, CCDC138, TRIM13, CIP2A, RCOR2, CASC3, KRT5, SV2C, DMRT3, TOP3A, ENSA, PITPNM3, ICAM2, ABHD17A, FCGBP, F5, ESRP2, SPHK2, RGPD3, POTEB2, FMN2, MESP1, KRT34, SMARCA1, CEACAM19, ACOXL, NDRG3, CGN, TPRX1, CRTAC1, RPS6KA5, CEP57L1, TRIM74, FN3K, TRIM42, RGS3, SPN, STARD9, DIO2, CPSF6, EVL, SRPRA, MTRR, SYNE1, PTPRB, SEL1L3, PEX5, AKAP13, SOHLH1, HHIPL2, SORBS2, DPH1, ZAN, FAT1, EPN1, SAPCD1, SDR39U1, PITRM1, NEK1, HDDC2, ENTPD6, PNO1, HRNR, KRTAP5-5, UPF3A, POM121C, ARMCX4, PRKCSH, CNOT2, ASXL3, ECD, SLC7A8, ATP10D, FAM120B, MUC21, ITFG1, NXPH4, CACNA1A, KRTAP10-6, CROT, TMEM247, RRBP1, LIG4, ZNF730, DGKI, RGS12, OR52B2, VAX2, FABP1, PRAMEF1, TUBB8, FOXO6, ZNF536, ANKRD62, KCNK17, AKAP6, OR1C1, CDC42BPG, PRDM12, NRROS, MAGEA3, VRK2, MAML3, SEMA5B, PTHLH, TCERG1L, TRPM2, CRYBG2, CYB561D2, SKA3, NOS2, PLEKHN1, LMAN2, PVALB, FLG2, ENPEP, DHX57, IL33, LRRC9, HGSNAT, IL33R, AASDH, PABPC3, HELZ, LILRB5, OR2T2, HTT, TUBB4A, ATP8B3, SLC25A24, SRCIN1, HSF1, USP17L2, NUFIP2, CTCFL, NFATC4, THAP7, NYAP2, PDE1C, OBSCN, KMT2D, ZSWIM6, F2RL1, PSMD2, DMRTA2, NLRX1, ABHD8, SMARCC1, KRT79, RP1L1, PRUNE2, C2CD3, DPYSL5, TEX47, GLI1, H2AP, CSMD2, SLC2A7, KRT80, CTAGE8, ALMS1, CEP57, ESS2, TNFRSF21, ZNF749, TRIP11, ZNF69, KLF4, HAS2, CD2, PCNT, SEPTIN7, C1orf94, NASP, GRIN3A, CALD1, ABLIM3, SMLR1, MEAK7, OR4A16, ARHGEF5, KRTAP4-2, KRT33A, RGN, GOLM1, LMTK3, ERICH6, ACOT8, C4BPB, CD5L, ADGRL1, PDHA2, RPTN, ASPM, FOXD1, AGAP6, HDLBP, PLEKHH3, ZNF66, ARHGAP33, MUC6, SIRPB1, KRTAP5-1, USH2A, SHANK3, ADAMTS12, SPP2, OTULIN, ZNF99, RBL1, CPXM2, CFAP43, PIGY, TRIM59, ZNF598, MUC7, NACAD, AFF2, ZW10, USP17L22, DACH1, RBM6, MRPS12, MTUS1, PHKA1, BTN2A2, GH1, DCAF8L2, NCOR2, ZNF879, CFAP47, COL6A2, CYBC1, OR2M4, FCRL3, PLXNC1, MAS1, MUC20, PHGDH, MANEA, FAM47C, SSX1, CD1B, NBPF15, IL38, C1orf141, DDX24, MICAL2, LAT2, NOTCH1, MACF1

Column: NIHMS753666-supplement-2.xlsx-p1333-GENE_SYMBOLS_CANONICAL
Genes (947): FOXD4L3, BRAT1, VPS52, SPATA31A3, CD209, ANKRD62, SLC39A6, SLC22A25, RPS6KA5, METTL22, LETMD1, GOLGA6L1, ZNF536, CDHR5, GRIK5, ZNF133, PHKA1, TDRD15, AR, SCN7A, TAF1A, USP28, IL17RB, SNRPB, CSMD3, PIK3C2B, HSP90AB1, ARRDC1, BABAM2, CPXM1, NPFFR2, FBXL17, FCRL3, CYSRT1, ERBB2, ZFHX4, ZFP92, FRMD1, SPANXC, GAGE2A, HLA-DRB1, ATXN3, UPF3A, OR2T3, GOLM1, ZNF664, SHC2, PPFIA1, TRIOBP, TNFRSF21, RGN, ELOA2, RPL14, NUP188, KLF4, KRTAP10-1, TBP, SRPRA, RAD9A, GNAS, CPA1, NUDT7, HSPG2, SNRNP25, LAMA5, EHBP1L1, FLT4, PTPRQ, NEK3, TMEM121B, DCHS2, TCP1, ZNF749, KRT5, KRTAP4-8, SMARCC1, SLFN14, MMP26, PLEKHH3, ACOT8, ZIC5, UNC80, DGKQ, DCAF6, SPP2, MAS1, DOCK3, TRIM42, ATP10D, PRR33, GAGE12J, ANKRD1, TMC4, ASIC2, CPXM2, ATXN1, MGST2, MELK, OR2J2, ATG16L2, NLRX1, LIFR, TUBB8, SAMTOR, TTLL6, NOLC1, ZNF333, CNTN5, CDC42BPG, MACF1, MUC5B, EPN1, SLC12A2, CALD1, CLDN3, ITFG1, PI4K2A, TAS2R13, MTRR, ALYREF, RIN1, FAAP20, PCNX3, ASXL3, AGAP6, GOLGA6L10, PRAMEF2, KISS1R, CIMIP4, CPSF6, TMEM175, GPR35, IGFALS, SPPL2C, MAML3, DPH1, TENT5A, SPNS1, ZNF525, PGM2L1, KRTAP5-4, PPM1J, RNF122, NR6A1, TDRD3, PSMF1, SLC7A4, YEATS2, SPRED1, HAS2, SKAP2, DMRTA2, LYAR, GMPR, SOHLH1, CRNN, ADGRL2, RBM19, PABPC3, GUCY1A2, PCDHB1, SCAMP4, KCNC3, USP40, EHHADH, RECQL4, CARD11, KRIT1, NOM1, IFRD2, SKA3, DNAH2, ARMCX4, CAPN9, ARMC9, JAG1, TRPM2, GCNA, PRAMEF4, MUC6, POLR3GL, ZNF571, TTC28, ELFN1, BTNL8, HDAC7, ADAMTS12, TSPAN10, TELO2, SEMA6A, NRAP, PRKCSH, FKBP5, UNKL, OR1C1, RBSN, SACK1H, NUTM2D, TTLL2, DACH1, FGD5, TOP6BL, ZNF77, ZNF703, GFAP, GDF7, B3GNT7, KIAA1755, GPAT2, ATP2C2, USP17L2, KLHL8, OR4S1, KIAA0319L, PLPP2, PRG4, SPRN, ALPP, RBFOX2, ADGRB1, VNN2, NXPH4, NRROS, TMED3, NRXN1, MUC17, IGLL1, CLEC18A, SORBS2, WDR89, CENPB, NEK10, SEMA4B, OR2AG2, SLX4, GPBP1, ARK2N, INF2, ESRRA, ZPR1, ZNF71, TXNDC2, FAXDC2, ZNF141, SV2B, ZDHHC14, TRIM48, MRPL35, HLA-DRB5, FASN, THOP1, C1orf167, ZBP1, NAPRT, ARSD, FAM186B, NEFH, NUP214, PRR18, ATR, ZNF598, SETD1B, THSD7A, EVL, KRT34, ALDH6A1, ADCY9, TEKT1, PACC1, ACR, SDR39U1, TMEM247, SMPD3, TRIM13, HELZ, MUC22, DGCR2, APBB1, SHISAL2B, ARHGAP33, ABHD8, NOTCH1, FOXR1, NFE2L1, TMPRSS15, RNASEL, MAP3K15, ZNF69, ENPEP, GUCA1A, OR1L6, FOXD1, FADS6, MUC7, ZNF12, SLC45A3, MFSD6L, AKAP3, ZNF469, HLA-DQA1, TRIP11, RBKS, C22orf31, CFAP43, CEACAM19, CD5L, GPSM1, DSG3, SPHK2, CPB1, ESRP2, VCX3B, LRRC9, CIP2A, TRIM64B, C4BPB, SP3, IRX4, MESP1, NEK1, WDR43, RSPH6A, MYH1, NKX1-1, PRB1, FMN2, FANK1, FN3K, ODAD2, EXOC6, PPP1R12B, SOX13, CFAP47, CHD6, CUX1, OR2T34, KIDINS220, SAPCD1, ZNF343, PCDHA4, APOB, HLA-A, TUBGCP6, PYCR3, PRPF40B, APOC4, MLH3, HLA-DQB1, PRB4, ACOT11, NPNT, ZNF384, SOX21, MICU2, ADGRD2, DNAJB9, COBLL1, SLC7A2, MICAL3, NDRG3, CADPS, COL7A1, ISX, FER1L6, GOLGA8R, OR2T8, SIRPB1, SLC2A11, RRBP1, C9orf85, DNAH6, TEX47, CIART, FBN3, ABCC2, KRTAP10-4, FCN1, SLC13A3, SV2C, MAGEA3, BTN2A2, KIAA2013, FNDC4, ADAMTS7, PDCD11, LYSMD2, F2RL1, ECD, EDA, CTTNBP2NL, CHST15, MADCAM1, DPYSL4, LNP1, SLC25A24, CRYGB, RPTN, ZNF90, MUC21, NBEAL2, ACOD1, CIMIP1, C1orf94, USF3, MUCL3, NKTR, TPSAB1, ZSCAN5A, ZNF418, ADAM9, SURF1, KRTAP4-16, PADI4, TRAK2, CYB561D2, MUC2, FPGS, VAX2, UBQLN1, THAP7, PAPLN, SPDYE1, TPRX1, MTFR1, JDP2, TUBGCP5, OR2T35, ATN1, CTCFL, KRT20, ARHGAP42, ASPM, AHNAK, KCNA1, GARNL3, HMCN1, NUTM2B, THAP11, DCST2, SPEF2, DNMBP, C1QTNF8, B4GALNT2, NOXA1, MUC20, CACNA1H, CRYBG2, IVL, LRRC45, PRDM12, EPB41L2, MAPKBP1, GPRIN3, CGN, POGK, PIGY, KRTAP9-1, CEP85L, POLR2E, ZNF257, RNF19B, MC5R, ZNF99, UGT2B15, CCN1, LMBRD1, MTMR9, EVX1, FAM47C, NOS2, PITRM1, TPSG1, POM121, LRRC40, SURF6, CTAGE8, LRRC37A3, TAF1L, CACNA1A, DCLK2, OR2T29, TOP3A, PRAMEF1, DRC3, PLXNC1, MN1, ALG11, SULT2B1, PVALB, NUFIP2, PTPRB, OR2T2, DDX60L, FSCB, MINDY2, SH3PXD2A, SLC9B1, LAT2, MSH3, PRICKLE2, AKAP17A, TNPO2, CEP57L1, MYO1C, BICRA, NCOA1, ASPN, SSX1, AGAP5, ZNF814, DHX36, COL5A3, ASMTL, MDC1, CFAP418, DIO2, AKAP6, KIF5C, H2AP, WDR27, DNAI7, PKDREJ, PXDNL, NLRP2, TCHH, SAFB, SMLR1, ADGRL1, ZNF791, ADGRL3, POTEB2, CDK20, XRCC1, CCDC138, SEL1L3, F5, NKX2-3, SUFU, PKD1, PRUNE2, HHIPL2, PTCHD3, TCAF2, VPS18, TTC16, RBL1, EPPK1, PRDM9, NPIPB6, CASC3, IZUMO4, ADH6, MNX1, GOLGA8T, LMTK3, ENSA, DENND2C, NCOR2, COL6A2, MERTK, NFE2L3, C1orf141, ERICH6, MYO16, ATP2B2, FSIP2, CR1, XIRP1, GSPT1, OPLAH, KRTAP5-5, SON, FOXO6, MTUS1, CMYA5, WDR1, CSF2RA, ICAM2, ADAM29, PNO1, PLIN4, SLC2A7, EYS, LMAN2, ZNF281, ZNF382, ALMS1, KRT33A, KRT80, AHNAK2, UBE2C, MRPS12, PRX, IER5L, AFF2, RPF1, C5orf34, ADPGK, PRDM11, NFATC4, CHRNB4, COL6A5, WNT9B, LIAT1, TAF4, KAT8, FCAMR, RIMBP3, MYH3, TNK2, KRTAP1-1, ENTPD6, NIPA2, CEP57, ABCA10, PVRIG, MFF, FOXD4L6, ESX1, USP19, UBR4, CCER2, CROT, SPTBN4, SMARCA1, ZNF98, SPEN, TBC1D3B, SLC35D4, MYO15A, DMRT3, HSF1, USP17L22, ERFE, RGS3, ZNF672, SLC4A11, DAAM2, IL38, KMT2D, NUP205, ZNF83, DDX24, NBAS, CHPF2, KRTAP10-6, FAM47A, MORC1, IDE, SCAF4, TMPRSS11A, NBPF1, ARHGEF5, MASP1, SERINC4, ZNF679, LRRCC1, RRP8, RSPH14, P2RX4, DPYSL5, FAM3A, DEGS2, KIR2DL1, OR4A16, USH2A, NASP, MUC12, QRICH2, KRTAP4-2, CHIA, MPRIP, KIF22, UTY, KRTAP4-9, DHX57, CFI, SCUBE1, ABLIM3, SPP1, ZNF708, FAT3, TMEM88, MUC16, FLG, MYT1, CEACAM21, MAGEE2, ZNF730, PRXL2A, TRIM4, SUPV3L1, DBNDD1, FOXD4L5, ACOXL, IL33, MAGEC1, RP1L1, KCNG4, PDHA2, VSX1, CDK11B, SOX8, AASDH, PTTG1, DPP10, DMBX1, HDDC2, C4A, PLCD4, POSTN, ERN2, FAT1, RMI1, PSD4, KRT10, PIEZO1, TRAPPC9, TTC22, BAZ2B, WFDC1, WFS1, RASEF, TAOK2, TDRD10, ABHD17A, MUC1, CEP192, AMPD1, KRT79, DRD4, SGTB, TSACC, SLC13A5, KRTAP2-2, CAPN14, EGFL7, TTC5, CHTF8, ADAM8, IGLL5, AKR1C4, AHDC1, PLEC, NYAP2, AGAP3, VCAN, OR2M4, CD163L1, CYP3A5, OR4F17, PDX1, CD109, PLEKHG6, TACC2, PITPNM3, PPP6R2, PDE1C, RGPD4, ZAN, MUC4, PLBD1, WDR97, GARIN6, BCHE, BAIAP2L1, CYP4F3, GABRD, ADAMTS2, PLEKHN1, MCC, PRB3, TTN, HRNR, TK2, SLC17A1, OBSCN, ADAM32, FAM186A, SEC24C, SYNE1, GPR142, CAPZA1, CXorf66, TTC21B, PLXND1, KRTAP5-1, ECM2, H1-5, EP400, SYK, FLG2, CRTAC1, CACNA2D1, FAM174B, NACC2, ADGRV1, KRT26, HP1BP3, ESS2, STAB1, TAL1, ADAMTSL3, ARID1B, DSPP, PCSK7, UNC5B, NLRP1, NLRP6, SMPD1, ZW10, ACOT4, SPDL1, GRIN3A, CSPP1, MUC8, PHGDH, GOLGA8H, KRT18, SLC11A1, KIF21A, ARSF, NARF, SLC49A3, ABCB8, MUC19, NACAD, MYO9B, TECPR1, SDK1, RTTN, CDK13, ANKRD6, MYO1A, GOLGA8N, ELL, GEMIN4, ZNF729, BBX, PIK3R3, AXIN1, ANPEP, SAC3D1, PPP1R3A, PRB2, VCX2, DGKI, LYST, SYVN1, RFT1, RBM24, CD2, RRP7A, FAM120B, ATP4A, ZDHHC11, KRT76, NBPF20, MAMLD1, PCNT, UNC5D, AVEN, POTEE, ARFGEF3, CNOT2, KRTAP4-4, SRCIN1, HTT, RAD51B, FBXW12, OTULIN, MEAK7, SARM1, RNASET2, ANGPTL6, CD1B, KCNK17, GLI1, VRK2, MAML2, AKAP13, OTOP3, FAAP100, ATRX, NBPF15, PEX5, OR52B2, TCERG1L, FCGBP, SOX1, RRP36, FAM241B, TRAP1, SEMA5B, SLC7A8, TOP3B, AGAP4, SHANK3, DNAH17, KMT2E, METTL27, RRN3, PLBD2, NISCH, CSHL1, ABLIM1, ZNF879, GH1, ZSCAN5C, ZSWIM6, GPR52, ANKS6, STARD9, FOXK2, KCNN3, TMPRSS11F, TBXA2R, SLC45A4, ZFYVE26, DNAH10, SP8, GOLGA8F, RGPD3, LATS1, TBC1D3G, HGSNAT, XRRA1, TRIM59, KRTAP4-11, WDR81, TIGD4, TRIM74, ATP13A1, TBC1D3C, TSGA10, CD101, CPSF2, MICAL2, NBPF10, DCAF8L2, CNTNAP3B, NALF2, RCOR2, PLXNA4, DNAJC10, PSMD2, NOP9
